Paper: PMC8172566
Gene lists read by software from the paper's tables and supplementary files (Rummagene). Names were converted to human gene symbols, whatever the organism studied; row order is not kept.

Column: 42003_2021_2187_MOESM4_ESM.xlsx-Supplementary_data_1-Gene
Caption: and its Supplementary information files. Source data for the figures can be found in **Supplementary Data**  Supplementary Data
Genes (874): AARD ABCA13 ABCB1 ABHD16B ABO ACCS ACKR5 ACOT11 ACOT12 ACR ACTL10 ADAM11 ADAMTS1 ADH1B ADM2 ADRA1B AEBP2 AGXT AHR AIF1 AIRE AKAP17A ALAS2 ALB ALKAL1 ALLC ALPI AMY1B AMY1C ANGPTL1 ANKAR ANKRD34C ANKRD35 ANXA3 APOA2 APOD APOL4 AQP12B AQP8 ARAP2 ARHGAP11A ARHGAP11B ARHGAP5 ARHGEF19 ARID4A ARID4B ARL14 ASMT ASXL3 ATF3 ATF4 ATF7IP2 ATOH8 AVIL B3GALT2 B3GNT2 BARHL2 BBLN BCL2L14 BCL6 BEST1 BEST2 BEX1 BIRC3 BLCAP BLK BLOC1S4 BLZF1 BRD8 BRINP2 BRS3 BTG3 BTN1A1 C19orf73 C1QL2 C2CD4B C2CD4D C2orf69 C6orf136 C7orf33 C8orf74 CADPS CALR3 CAPN8 CARD16 CAV3 CCDC116 CCDC159 CCDC27 CCDC28A CCDC3 CCDC30 CCDC62 CCDC71 CCL25 CCN1 CCN2 CCNA1 CCNO CCR1 CCR10 CCR3 CCR8 CD14 CD1C CD200 CD22 CD300A CDC37L1 CDHR4 CDK17 CDK5R2 CEACAM4 CELF4 CEP89 CFAP100 CFAP210 CFAP47 CFAP95 CFAP97D1 CFHR1 CFP CGAS CGB7 CHAD CHD9 CHPF CHST1 CHST12 CHST6 CIRSR CITED2 CLDN3 CLDN5 CLEC1A CLEC3B CLK1 CNDP1 CNOT4 CNR2 COL7A1 COX6A2 COX7B2 CPEB2 CPN2 CREBRF CRTAM CRYGS CSF2RA CSF2RB CSMD2 CST11 CT47A5 CTAG1A CTAG1B CTF1 CTTNBP2NL CXCL3 CXCL9 CYB561D1 CYBC1 CYP2A7 CYP2C19 CYP4B1 CYTIP DACH1 DBP DCDC1 DCUN1D3 DDIT3 DDX4 DDX53 DEFB1 DEFB119 DEFB125 DENND2C DHRS2 DHRS9 DIPK1C DIPK2B DMRTA1 DNAH9 DNAJC30 DNAJC5 DNAJC5B DNMT3L DPP4 DPPA2 DRD1 DSC2 DSG1 DUOXA2 DUSP10 DUSP8 EBLN1 EDN1 EGR1 EGR2 EGR3 EIF5A2 ELANE ELL2 ENAM ENC1 ENDOU EPCAM EPHB6 EPYC F10 F13B F5 F8A1 F8A2 FABP12 FAM133A FAM167B FAM170B FAM181B FAM209A FAM20A FAM3B FAM76B FBXO2 FBXO24 FBXO48 FBXW7 FCGR1A FCN3 FCRL3 FEZF2 FGB FLACC1 FOS FOXD4L6 FOXE3 FRZB FSTL4 FUBP1 FUT3 FUT4 FUT9 FZD7 G6PC2 GABRA6 GADD45B GAGE1 GAGE12B GAGE12C GAGE12D GAGE12H GAGE6 GAL GAL3ST1 GARIN6 GBA3 GCNT3 GDA GDF2 GDPD3 GEM GFRA3 GFRA4 GGTLC1 GHRH GIMAP1 GIPC2 GJA4 GK2 GLT6D1 GNMT GOLGA6L10 GOLGA8G GPAT2 GPBAR1 GPR84 GPR85 GPT2 GRB7 GREB1 GRIN2B GRK7 GRM3 GSAP GTPBP6 GUCA1B H1-2 H1-4 H1-6 H1-7 H2AC1 H2AC15 H2AC8 H2BC11 H2BC12 H2BC14 H2BC21 H2BC3 H2BC5 H4C15 HAGHL HAL HAO1 HAPLN1 HAS1 HBEGF HBG2 HCK HCN4 HCRT HEPACAM2 HES1 HES5 HFE HHIP HHIPL1 HLA-DOB HMGCR HMGCS1 HMGN5 HNF4A HNMT HNRNPCL1 HORMAD1 HOXA2 HOXD1 HR HRG HSD17B1 HSD17B13 HTR3C HTR3D HYAL4 IDI1 IER3 IFNE IGSF21 IKZF5 IL10RA IL12A IL13 IL23A IL6 IMP3 INHBA INSIG1 INSL4 IPCEF1 IRX2 ITGA8 ITGAM ITIH1 JAML JPH2 JRK JUN KCNC2 KCND2 KCNJ4 KCNK15 KCNQ1 KHDC1L KIAA0040 KIAA1614 KIAA1755 KIF12 KIN KIR2DS4 KIRREL1 KISS1R KLF14 KLF16 KLF4 KLF5 KLF6 KLHL21 KLHL34 KLK1 KLK14 KLK5 KRT222 KRT37 KRT76 KRT83 KRTAP4-12 KRTAP5-7 LATS1 LCE5A LDLRAD4 LGALS1 LILRB1 LILRB4 LIM2 LIN37 LINGO3 LIX1 LKAAEAR1 LPA LPO LRAT LRRC14 LRRC24 LRRC3 LRRC39 LRRC4 LRRC52 LRRC66 LRRIQ1 LRTM1 LYL1 LZTFL1 MAB21L2 MAFF MAGEB18 MAGED4B MAGEE1 MAMDC4 MAN1C1 MAOB MAP1LC3C MARVELD2 MBIP MC4R MESP1 MESP2 METRN METTL21C METTL27 MEX3C MICB MIEF2 MIOX MLIP MMP12 MMP15 MMP21 MN1 MNX1 MOBP MORC1 MPEG1 MPZL2 MRC1 MSMO1 MT1X MT2A MUC2 MUCL3 MUSTN1 MXI1 MYC MYCT1 MYO1G MZB1 NAALADL1 NABP1 NAP1L2 NBPF4 NCKAP1L NCMAP NDST3 NEBL NECTIN4 NEU4 NEURL1B NFKBID NKX2-6 NKX6-1 NLRP2 NLRP3 NLRP7 NME9 NOS1 NOX3 NOX4 NOXO1 NPAS1 NPY NPY1R NR4A2 NR4A3 NSRP1 NTSR2 NUAK2 NUDT18 NWD2 NXF1 NXF2 NXF2B NXPE4 OPCML OPN1SW OPN5 OPRD1 OPTC OR11A1 OR1L4 OR2M4 OR4A16 OR4F15 OR4M2 OR51B2 OR51B4 OR51T1 OR52H1 OR52N4 OR6T1 OR8S1 OVGP1 OVOL2 OXLD1 P2RY4 PABPN1L PADI2 PAQR4 PAQR8 PASD1 PCDH18 PCDHA5 PCDHB5 PCF11 PCGF1 PDCL PDIA2 PDP1 PDZD9 PEDS1-UBE2V1 PGC PGLYRP2 PGM2L1 PHOSPHO1 PHYKPL PIGZ PIK3IP1 PIWIL2 PKP3 PLA2G4F PLA2R1 PLD4 PLEKHG7 PLK2 PLSCR2 PLSCR4 PLXDC2 PNLIP PNMA6A PNRC1 POC1B-GALNT4 POU2AF1 PPIAL4A PPP1R15A PPP1R15B PPP2R3B PPP3R2 PPP4R3C PRAM1 PRB1 PRDM1 PRM3 PRR5-ARHGAP8 PRRG2 PSD PSG2 PSG3 PSKH1 PSMC3IP PSORS1C2 PTGER1 PTH2R PTPN6 PTPN7 PVRIG PYDC1 PYGO2 RAB3C RAD21L1 RASD1 RASSF1 RASSF7 RBM15 RBM41 RBM48 RBM7 RBMXL2 RCOR3 RDH16 RDH8 REC8 RFPL4A RGCC RGMA RGPD1 RGS18 RGS9BP RHOB RHOV RHOXF1 RIMBP3 RIMBP3B RIT1 RLN2 RNASE1 RND3 RNF103-CHMP3 RNF208 RNF214 RNF6 ROBO4 RPP25 RPRML RSPH10B RSPH10B2 RSRC2 RYBP S1PR1 SAMD11 SAMD9 SCG3 SCN7A SCNN1G SCO2 SDF2L1 SELP SEMA6B SERPINB10 SERPINC1 SERPINE1 SERPINI2 SGCG SGK1 SHOX SIGLEC14 SIGLEC7 SLC10A2 SLC14A2 SLC15A1 SLC15A5 SLC16A14 SLC16A5 SLC22A7 SLC23A3 SLC25A52 SLC2A1 SLC2A12 SLC2A14 SLC30A10 SLC34A2 SLC35C1 SLC39A2 SLC5A2 SLC5A5 SLC66A1 SLC6A1 SLC6A20 SLC6A4 SLC6A5 SLFN12 SLFNL1 SLU7 SMAD7 SMIM29 SMN1 SNAI1 SNN SNX11 SNX32 SOCS3 SOHLH2 SOSTDC1 SOWAHA SOX11 SOX4 SPACA9 SPACDR SPAG1 SPATA31F1 SPATA46 SPATS1 SPDYE2 SPDYE8 SPIN3 SPINK9 SPMIP10 SPMIP5 SPOPL SPRR2F SPTB SPTY2D1 SSTR5 ST18 ST8SIA6 STATH STKLD1 STPG1 STUM STXBP2 SYBU SYF2 SYN2 SYNDIG1L SYNE4 TAB2 TAF1 TAF1D TAF7L TAFA5 TBC1D10C TBC1D13 TBC1D26 TBC1D3H TCEAL5 TCIM TCP10L TCTN2 TDRD5 TEKT2 TEKTIP1 TENM1 TENT4B TENT5A TFF2 TGDS THAP1 THBS1 TIGD5 TINCR TIPARP TLR10 TLX3 TMC2 TMED7-TICAM2 TMEM121B TMEM158 TMEM187 TMEM203 TMEM213 TMEM236 TMEM270 TMEM52B TMEM80 TMF1 TMOD4 TMPRSS11A TNF TNFRSF13B TNFSF13B TP53TG3 TREH TREM1 TREX1 TREX2 TRIM10 TRIM22 TRIM4 TRIM40 TRIM41 TRIM48 TRIM65 TRIM68 TRMT11 TRMT112 TRPC7 TSLIG2 TSLP TSPYL2 TTLL12 TTLL13 TUBB1 TUBB2A TUBD1 TXNRD3 TYSND1 UBA5 UBA52 UBALD2 UCP3 UGT2B11 UGT2B28 UNC93A USP12 USP26 USP50 USP53 USP9Y UTS2 VCPIP1 VIPR1 VSIG1 VSIG4 VSTM5 VWDE WDR97 WNT7A WNT8B WNT9A XAGE3 XDH XIRP1 XPO1 ZAR1 ZBED3 ZBTB2 ZBTB21 ZBTB3 ZBTB42 ZBTB47 ZDHHC1 ZFP28 ZFP36L1 ZFY ZIC2 ZNF138 ZNF155 ZNF189 ZNF222 ZNF23 ZNF235 ZNF264 ZNF267 ZNF280A ZNF324 ZNF324B ZNF329 ZNF331 ZNF34 ZNF345 ZNF391 ZNF394 ZNF415 ZNF432 ZNF469 ZNF485 ZNF492 ZNF493 ZNF506 ZNF524 ZNF525 ZNF540 ZNF568 ZNF570 ZNF571 ZNF573 ZNF583 ZNF597 ZNF600 ZNF654 ZNF665 ZNF669 ZNF674 ZNF676 ZNF677 ZNF679 ZNF682 ZNF699 ZNF704 ZNF713 ZNF716 ZNF721 ZNF738 ZNF763 ZNF821 ZNF837 ZNF839 ZNF84 ZNF844 ZNF850 ZNF883 ZNF91 ZNF92 ZNF98 ZNG1E ZP4 ZRSR2 ZSCAN16 ZSWIM2

Column: 42003_2021_2187_MOESM4_ESM.xlsx-Supplementary_data_3-Gene
Caption: and its Supplementary information files. Source data for the figures can be found in **Supplementary Data**  Supplementary Data
Genes (236): ABL2 ACAA1 ACTN1 ACY1 ACYP1 ADAM8 ADCYAP1R1 ADGRE2 AKR7L AKT1 ALDH3B1 ALG13 AMPD3 AMZ2 ANGPTL4 APTX ARHGAP9 ARL13B ARSA ARTN ATAT1 ATG13 ATP2C1 ATP6V0B ATP6V1G3 AXIN1 B3GALT5 BAALC BAIAP2 BCAT1 BCR BDNF BSDC1 C1QTNF1 C6orf52 C8orf58 CABLES1 CABP1 CABYR CACNA1G CACNB4 CAMK2B CARS1 CD164 CD209 CEACAM1 CENPS-CORT CGREF1 CLDND1 CLEC4A CMTM5 CNOT2 CPA4 CREM CYB561D1 CYBC1 CYP3A5 DAG1 DAZAP2 DBI DDX19B DGKG DISC1 DLX1 DMTF1 DNAJC19 ECHDC1 EIF4G1 ELMOD3 ENDOU EWSR1 EXOC7 FAM13B FAM3A FASTKD4 FBLN7 FCHO1 FGF1 FGF13 FGF8 FOXJ3 GIT1 GNE GPRASP3 GSN GSR HERPUD1 HINFP HJV HSD17B4 IFFO1 IGSF1 IKBKE IL15RA IL17RC IL1RAP IL21R IL32 IL6R IL7 IMPDH1 ING4 IRAK4 IRF3 IZUMO4 KCNIP2 KCNQ4 KIF13A KIF21A KNSTRN KRIT1 LAIR1 LAT2 LMAN2L LRCH1 LRRC49 LTK MATCAP2 MAX MBD1 MDH1 METTL26 MLF1 MLLT10 MORF4L2 MPP3 MRPL43 MRPL55 MSANTD3 MUC1 MYD88 MYO5A NCALD NCOA7 NDUFAF5 NDUFS1 NECAP2 NEK6 NFAT5 NHLRC3 NRCAM NUDT1 OGDHL OGG1 OPRL1 OSBPL9 OXR1 P4HA2 PALLD PAX3 PCYT2 PDE9A PEDS1 PGAP2 PGM3 PLAG1 PLXNB3 PML PPARD PPHLN1 PPM1B PQBP1 PRR5 PRRG1 PTBP1 PVR RAD17 RAI14 RARA RBM5 RCOR3 RFC5 RLIM RNF14 RNH1 RPAIN RPP38 RPTOR RSRC2 SCP2 SENP8 SGCD SGO1 SH2B1 SHOX2 SLC22A1 SLC23A3 SLC29A3 SLC2A11 SLC3A2 SMG7 SPG11 SPNS1 SPP1 SRSF3 SRSF6 ST3GAL3 STARD8 STAU2 SUGCT SUMF1 TAC1 TCF12 TERT TGIF1 THSD1 TK2 TMEM134 TMEM25 TNFRSF10B TNFSF13 TOM1 TOX2 TP73 TPRA1 TRPT1 TSEN2 TSPAN4 TTPAL UBE2C UBE2V1 UHMK1 YY1AP1 ZFP64 ZFYVE28 ZMYM5 ZMYND8 ZNF182 ZNF207 ZNF239 ZNF30 ZNF415 ZNF419 ZNF610 ZNF641 ZNF83
